Paper: PMC12294877
Source: Rummagene, which extracts columns of genes from supplementary tables. Genes are given as human symbols even where the study used another organism, and not in the table's order.

Column: ijms-26-06944.nxml-Table_1-Genes
Genes (43): ADAM12, CCL19, CD27, CD3D, CD40LG, CD6, CD79A, CD96, COL11A1, COL6A3, COMP, CSF2RB, CTLA4, CTSW, CXCL12, CXCL9, CYBB, FAP, FASLG, FOXP3, GZMK, IL10RA, IL16, IL21R, IL2RB, IL2RG, IL7R, IRF4, ITGA4, ITGAL, JAK3, LTB, LYZ, NKG7, PIK3CG, PTGER4, PTPRC, SH2D1A, SLAMF7, TGFB1, TIGIT, VCAM1, ZAP70
